Paper: PMC11257360
Source: Rummagene, which extracts columns of genes from supplementary tables. Genes are given as human symbols even where the study used another organism, and not in the table's order.

Column: pone.0303835.s003.pdf-1-Unnamed_0; pone.0303835.s007.pdf-1-Unnamed_0
Genes (10): C2, C12orf57, C9, C3, C7, C6, PLAC8, C4A, SUPT20H, C5
